Source: Rummagene, which extracts columns of genes from supplementary tables. Genes are given as human symbols even where the study used another organism, and not in the table's order.

Genes (5): COL1A1 KLF2 KLF5 RUNX2 TBP
Column: JCMM-22-786.nxml--Gene_symbol
Caption: were based on a previous report 24. All primer sequences are listed in Table **1**  List of primers used for quantitative PCRRUNX2COL1A1KLF5KLF2LEPTINC/EBPβTBPPPARγ2c‐MAF

Paper: PMC5783884
